Paper: PMC11163718
Gene lists read by software from the paper's tables and supplementary files (Rummagene). Names were converted to human gene symbols, whatever the organism studied; row order is not kept.

Column: 12967_2024_5323_MOESM2_ESM.xlsx-Sheet1-Unnamed_3
Genes (236): RBCK1, LRP2, TIMP1, HAND1, JMJD7-PLA2G4B, RPN2, NHP2, FLNA, CAPS, LIPT1, HOXC6, FCRL2, RPS17, RIPK3, PCDHB2, TG, GAMT, CRYM, PLA2G4D, DLAT, PCSK1, EFEMP2, CXCL3, MAT1A, EPHB2, BTK, STC2, ANGPTL4, ESM1, CPA3, MMP12, LMBR1L, HSD17B2, PTK2, GLP2R, ALOX12B, HAMP, A2ML1, COL22A1, INTS4, DLD, MTAP, NOS2, VAX2, UCN, ZC3HAV1L, POMT1, INHBB, PTH1R, GSR, PAFAH1B3, PLK1, WNT11, HSPA1A, BCCIP, CHN2, ADAM8, GZMA, HR, CTLA4, SLC2A3, STON1, SLC27A3, SLC39A13, CLU, RPL3L, RIMKLB, TCEAL7, NKAIN4, UPK3B, CD36, LIPG, DLST, CXCL9, VDAC3, PIGR, NFS1, TNNT1, LAMP5, PKM, SPP1, BST2, RAB11FIP1, GLDN, UGT2B17, PMCH, PDHB, CSE1L, IL36R, CXCL13, HSP90AA1, TPM2, RECQL4, KLK6, GPX3, TMPRSS11E, ORM1, MMP1, OLFM4, TIMP3, NR3C2, S100B, AMACR, EPHA2, KRT6A, NSUN5, RAB15, PDHA1, ACOX1, LTB4R, PCOLCE2, RPS25, MID2, UGT2A3, SPAG1, ENOPH1, CACNA1D, UCN3, IDO1, CXCL1, EGFR, PRELID2, AEN, IGFBP3, KCNE3, METTL2B, GLS, PGF, ADCY5, SIX4, H2AC6, MFNG, MAP2, FOLR1, PCSK5, COL4A5, NOXA1, PABPC1L, C14orf132, ELFN1, EEF2K, MMRN1, DAPK1, ULK1, ADRA2B, CDKN2A, NOX1, HTR2B, NAT1, IL1A, CALB1, DKC1, ABCD4, PLAU, ATP7B, XDH, DIMT1, GZMB, OGDHL, AGFG2, JAK2, NT5E, LIAS, FGF2, GNG5, DBT, LPCAT1, MPC1, MAP3K5, PLK3, CCNB1, TRAF2, PSME1, CCL28, SFRP5, GAS6, ATP7A, CCL22, DMBT1, CD72, THBS4, COLEC12, PTGER2, CPT2, ACAA2, TRADD, IL20RB, GDF15, PTGDS, SCG2, SLC4A4, MTF1, PSMD12, NFKB2, PLCE1, CALB2, ACOX2, ACACA, CXCL14, NR1H2, FOXM1, VEGFA, DCBLD2, NPR2, LGALS4, CS, CKMT2, DUOX1, STC1, WNT16, DDX52, SDHB, NAT2, ULBP2, CASP5, GDE1, UCHL1, NFE2L3, CACNA1C, DKK1, SLC31A1, ASPG, SCGB2A1, CYP2D6, LGALS2, CD1B, FDX1, NUDT6, AXIN2, FZD7, CMC1, RGS16, GSS, CCS, SEMA3A, GPRC5B
